Source: Rummagene, which extracts columns of genes from supplementary tables. Genes are given as human symbols even where the study used another organism, and not in the table's order.

Genes (16): ZC3H13 YTHDF1 FMR1 WTAP RBM15 METTL16 YTHDF3 YTHDF2 FTO YTHDC2 HNRNPA2B1 ELF3 YTHDC1 METTL3 ALKBH5 METTL14
Column: WJG-30-4175.nxml-Table_1-Regulators

Genes (9): METTL14 IGF2BP2 YTHDF1 FTO ALKBH5 YTHDF2 HNRNPA2B1 METTL3 METTL16
Column: WJG-30-4175.nxml-Table_3-m6A_regulator

Paper: PMC11525875
